Gene lists read by software from the paper's tables and supplementary files (Rummagene). Names were converted to human gene symbols, whatever the organism studied; row order is not kept.

Genes (50): ABI3BP, ADAMTS6, ADAMTSL2, AGGF1, APEX2, ARHGAP4, CBR3, CHTF18, CNGB1, CRYBG3, DOC2A, EEF1A2, ESX1, F11, FMR1, GNAT3, GPR101, HAGHL, KLRC1, KNDC1, LOC102724159, LONRF3, MAGEB17, MT-CO3, MT-ND5, NDUFV3, NKRF, NLRC5, NTF3, PALB2, PHKB, PNMA6F, RECQL, RENBP, RPL3L, SLC44A5, SLC6A1, SLCO3A1, SRPK3, TIGIT, TMEM270, TNRC6A, TRAF7, TSPAN11, TSPYL2, TVP23A, UFSP2, WDR44, YBX2, ZNF708
Column: 41598_2024_71407_MOESM1_ESM.xlsx-HLMS24_hom-Gene

Genes (381): AACS, ABCB11, ACSBG1, ADAMTS13, ADH1B, ADI1, AKAP1, AKR1B15, ALDH8A1, ALKAL1, ALKBH5, ALMS1, ALPK2, ALX4, ANK2, ANKK1, AOC3, AOPEP, ARB2A, ARHGAP21, ARHGAP32, ARHGEF33, ARHGEF40, ARID1B, ASB13, ATG9B, ATP1A2, ATP4A, ATP5MC1, B4GALNT4, B4GALT1, BCAR3, BCO1, BDH2, BEND4, BLTP1, BLTP2, BNIP1, BTBD18, C1QTNF6, C3orf22, CACNA1A, CACNG8, CADPS, CAPN11, CATSPERG, CCAR2, CCDC127, CCDC66, CCDC82, CCDC88C, CCPG1, CCR4, CCS, CCSER1, CCT4, CDC14C, CDC7, CDH15, CDK5RAP2, CELSR1, CENPF, CEP164, CEP192, CFAP53, CHEK1, CLEC3B, CLINT1, CNKSR3, COG6, COL20A1, COL2A1, COL6A5, CPNE1, CPS1, CRACR2B, CRB2, CREB3L3, CSGALNACT1, CSHL1, CX3CR1, CYP4F2, CYP7B1, DAB2IP, DCDC2C, DDIT4L, DEPDC1, DIAPH3, DLG1, DLGAP2, DMBT1, DMPK, DNAH6, DNAJC10, DOCK1, DOP1A, DSC2, DSCAML1, DSTYK, DUOXA2, DVL2, DYSF, EIF3A, ELP1, ENTPD3, EPB41L3, EPB41L4A, EPX, ESR2, ETNPPL, FAM111B, FCGR2C, FGF1, FGGY, FLNC, FLT3, FMO2, FNDC1, FSTL4, FYCO1, GALNS, GALNT10, GALNT18, GALR3, GBP3, GCDH, GGT7, GIMAP2, GP1BB, GRM8, GUCY2D, GYG1, H1-10, H1-4, HECW1, HEG1, HIP1R, HJV, HK3, HMCN2, HTR1D, HTR3A, HTR6, HYLS1, IDO2, IGFBP3, IKBKE, IL26, IL7R, INSM2, INTS4, IRF2, ISM2, ITGB3BP, ITPKB, ITPRIP, JMJD7-PLA2G4B, JRKL, KCNG4, KDM5B, KDM6B, KIAA0586, KIAA1217, KIAA1549, KLF11, KLHL10, KLHL21, KLK15, KMT2B, KNL1, KRABD3, KRT16, KRT17, KRT36, KRT73, KTN1, KY, LATS2, LCP2, LOC100996750, LRRC26, LRRC3C, LRRC43, LTF, MAP2K3, MAP2K5, MAP3K19, MAP3K6, MARK3, MCPH1, MCTP1, MDN1, MED16, MEIKIN, METTL8, MGME1, MICAL1, MIDEAS, MMP16, MRPL42, MRTFA, MTF2, MUC16, MUC2, MYC, MYH7B, MYOM3, MYRIP, NAA38, NADSYN1, NAT10, NCOA6, NCOR2, NEB, NECAB2, NEDD9, NET1, NETO1, NFATC4, NFIA, NGFR, NLGN2, NLRX1, NOP53, NOP9, NOS2, NPFFR2, NRXN1, NSD1, NTNG2, NUDT12, NUP153, OBSCN, OLFML2B, OR14I1, OR4K5, OR4M1, OR9K2, OTOG, OTOP2, OXER1, PACS2, PALLD, PARP4, PATE4, PCCA, PCDHB4, PDE4C, PGGHG, PLCH2, PLD1, PLXNA2, PM20D1, POLB, PPP1R21, PPP1R3E, PRAMEF12, PRDM6, PRIM2, PRMT2IP, PRSS12, PSAPL1, PSMD13, PTAFR, PTGR2, PTK7, PTPN13, PUSL1, RAB38, RANBP17, RBPJL, REXO1, RGL4, RIC1, RICTOR, RNASET2, RNF43, ROM1, RPL14, RPS3A, RPUSD2, RUFY4, RYR1, SCAF8, SCN2A, SCYL2, SDK2, SEC24C, SETD2, SEZ6L, SF3B1, SFTPC, SIGLEC11, SLC12A6, SLC17A3, SLC22A15, SLC22A5, SLC22A9, SLC35D2, SLC39A12, SLC44A2, SLC51A, SLC52A2, SLC9A1, SLCO5A1, SMARCAD1, SMYD4, SNX2, SOX4, SP5, SPAG11A, SPATA20, SPHK1, SPIDR, SPTBN2, SRGAP1, SSC5D, SSH1, ST3GAL4, ST6GALNAC1, STAT4, STK11IP, SUCLG1, SUPT3H, SYNPO, TACR1, TAPBP, TASOR2, TECTA, TFDP2, TGM5, THSD4, TICAM1, TIMM29, TLE6, TMED4, TMEM120B, TMEM255B, TMEM268, TMEM54, TMEM65, TNRC18, TNS1, TNS3, TP53I11, TPCN2, TPX2, TRHDE, TRIM64C, TRPV4, TTN, U2AF1L4, UBR2, UBTFL1, UFSP1, USP6, UTP25, VAV2, VCAN, VEGFC, VPS13B, WAC, WDR19, WDR89, WDR91, WSB2, YIPF2, ZFHX2, ZKSCAN4, ZNF106, ZNF256, ZNF335, ZNF425, ZNF518B, ZNF534, ZNF619, ZNF660, ZNF783, ZNF844, ZNHIT1, ZSWIM2
Column: 41598_2024_71407_MOESM1_ESM.xlsx-HLMS24_het-Gene

Genes (30): ARMH1, ASAP3, ATAD3C, ATP10B, CCNL2, CD164L2, CDK11B, CELA2B, CFAP92, COL6A5, DENND11, DEPDC1, DNAJC13, ECPAS, ERCC8, GPBP1L1, HIVEP3, HPCA, ICMT, IL20RB, MTHFR, NLRP13, PRRC2C, RANBP17, SELE, SELP, SYTL1, TTLL10, UTP20, ZNF543
Column: 41598_2024_71407_MOESM1_ESM.xlsx-HLMS27_hom-Gene

Genes (420): AARS1, AARSD1, ABCA5, ABCG2, ACER3, ACIN1, ACTL7A, ACTN3, ADAMTS7, ADNP2, AHNAK, AHNAK2, ALG13, ANKRD17, ANKRD36, APC2, APOL6, AQP4, ARHGAP24, ARL3, ARL6IP5, ARSK, ARVCF, ASB4, ASPH, ATP2C2, ATP6V1B1, ATP8B1, ATP9B, B3GALT2, B3GAT1, BACH2, BAG4, BAG6, BAIAP2L2, BBS12, BCAM, BCL6, BMP2K, BMP7, BRCA1, BRD10, BRWD1, BSG, BTN3A3, C16orf96, C19orf38, C4BPA, CA14, CACNB1, CAPN1, CC2D1B, CC2D2A, CCDC146, CCDC166, CCDC170, CCDC178, CCDC66, CCDC73, CCDC88C, CCT6B, CD109, CD276, CDC25B, CDH13, CDK6, CDT1, CELF3, CELSR1, CENPQ, CEP112, CEP170, CETN1, CFAP43, CFAP46, CFAP58, CFB, CGB1, CHAF1B, CHMP7, CHRNA6, CHSY1, CIMAP1A, CIMIP2B, CIROP, CLEC16A, CLIC5, CNGB1, CNIH3, CNOT1, CNTNAP4, CNTNAP5, COL1A1, COL6A2, COPS6, CPT1A, CPT1B, CRACDL, CROCC2, CRTAC1, CRTAM, CSF2RB, CSPP1, CTTN, CXorf66, CYFIP1, CYP8B1, DAAM1, DAGLB, DCHS1, DENND4C, DGCR2, DHX58, DIPK1B, DIS3, DLGAP2, DMBT1, DNAH2, DNMT1, DOK7, DPH1, DRC11, ECT2L, EDC4, ERMARD, ERP27, ESRP2, ETV7, F13B, FAM111B, FANCM, FAT4, FBN2, FER1L6, FGF11, FLYWCH1, FMN1, FOCAD, FREM2, G2E3, GAB1, GALNT16, GCNT2, GDPD5, GGT7, GNS, GOLGA8H, GOLM1, GOLPH3L, GPR139, GPRC5C, GRAP2, H2AC12, H2BW2, HAAO, HDAC10, HDHD5, HDLBP, HHAT, HHIP, HOXB13, HOXB2, HRCT1, HSPH1, HYDIN, IFI35, IL36R, INPP5J, INSR, IRX2, ISOC1, ITPR1, KIAA1217, KIF21A, KIF26A, KLF12, KLF3, KLHL1, KLRK1, KMT2C, KRAS, KRT4, LATS2, LBHD1, LBR, LDB3, LEF1, LIN9, LMBRD1, LNPEP, LOC102724197, LRRC24, LRRC63, LRRC8E, LRSAM1, LY6G6F-LY6G6D, LYG1, LYG2, LZTR1, MAB21L2, MAGEA3, MAML1, MAS1L, MEA1, MED23, MEX3D, MFNG, MGAT3, MIXL1, MKI67, MLXIP, MMP9, MPPE1, MROH2A, MRPL58, MS4A18, MTMR14, MTUS1, MUC16, MUC19, MUC21, MYBBP1A, MYG1, MYH14, MYO15B, MYRFL, MYRIP, N4BP2, NACA2, NBAS, NCKAP5, NEBL, NEU2, NEURL4, NGDN, NIPSNAP3B, NLRC5, NLRP2, NOMO2, NOTCH2, NPHP1, NUDT19, NUS1, NYX, OBSCN, OLFML2A, OPLAH, OR10G7, OR10J5, OR1A1, OR1E2, OR3A2, OR4M1, OR51T1, OR5P2, OSBPL5, OTUD1, PAMR1, PAQR6, PCDH20, PCDHGA4, PCNX3, PCSK6, PDCD6IP, PDE10A, PDE4DIP, PDGFD, PDPR, PER1, PHLDB1, PICALM, PIGQ, PITRM1, PKHD1L1, PKN3, PLA2G12B, PLA2G4D, PLAA, PLEC, PLEKHG4, POLD1, PPM1J, PPP2R3B, PRB3, PRDM6, PREX2, PROSER2, PRRC2A, PSG4, PSG5, PSG8, PTPN23, PTPN3, PTPRE, RABGGTA, RAD51AP2, RAD51B, RALGAPA1, RALGDS, RANGAP1, RAPGEF6, RBSN, RCCD1, RDH13, RFESD, RHBDL1, RHEBL1, RHOXF2, RHPN2, RNF213, RNF25, RPGR, RPH3A, RRAS2, RSPH3, RTL1, RTL4, RUFY3, SALL3, SAMD7, SBNO2, SCRIB, SENP1, SERPINA12, SETD7, SETX, SGSM2, SHOX2, SKIC2, SLC2A8, SLC35B1, SLC36A3, SLC39A5, SLC47A1, SLC6A17, SLC6A19, SLFN5, SMARCA4, SMC1A, SMPD1, SMPD4, SMTN, SORBS1, SPATA13, SPATA31D1, SPATC1, SPECC1L, SPIB, SPPL2C, SRCIN1, STAP2, STARD9, STRN3, SVIL, SYNE1, SYVN1, TACC1, TALDO1, TCP11L1, TFB1M, TGM4, THSD4, TICRR, TIGD6, TLCD2, TMEM120A, TMEM120B, TMEM63C, TMPRSS11A, TMPRSS3, TNFRSF10C, TNKS, TNRC18, TNRC6C, TOX3, TPSAB1, TRIM45, TRIM46, TRIM64C, TRIP10, TRMT10C, TRRAP, TSC2, TTC12, TTN, TULP4, TWF2, UBAP2, UCKL1, UGT1A3, UNCX, USP17L2, USP18, VCAN, VCL, VILL, VMAC, VPS13A, VPS13B, VPS53, VWA8, WDR12, WDR35, WDR7, WDR76, WDR81, WDR87, WNT10B, XRCC4, ZC3H6, ZKSCAN4, ZNF138, ZNF214, ZNF217, ZNF230, ZNF517, ZNF750, ZNF780B, ZRSR2, ZXDB
Column: 41598_2024_71407_MOESM1_ESM.xlsx-HLMS27_het-Gene

Genes (40): AGTR2, ATAD3C, ATP10B, ATP6V0D1, ATRX, BCL6, C2orf81, CALB2, CCNL2, CDK11B, COG4, DENND11, DNAI7, DOCK11, ERCC8, FOCAD, GMCL1, HDAC6, IRAK1, KARS1, MT-CYB, NLRP13, NYX, PCDHA1, PCDHB10, RANBP10, RANBP17, RAPGEF6, RBMXL3, RHOXF2B, RPGR, RTKN, SYNPO, SYTL5, TIGD6, TTLL10, VCX, VCX3A, ZFHX3, ZNF543
Column: 41598_2024_71407_MOESM1_ESM.xlsx-HLMS28_hom-Gene

Genes (386): ABCA13, ABCA5, ABCG2, ACER3, ACTN3, ADAM12, ADAMTS7, ADGRL2, AGR2, AHNAK, AHNAK2, AKAP8, AKAP9, ALG1, APOL6, ARHGAP24, ARL6IP5, ARSK, ASAP3, ASB4, ASPH, ATP6V1A, B3GALT2, BAG4, BAG6, BAIAP2L2, BBS12, BMAL1, BMP2K, BMP7, BOC, BRCA1, BRD10, BRD4, BTN3A3, BTNL8, C11orf16, C4BPA, C6orf163, CA14, CA4, CAD, CAND1, CAPN15, CAPN9, CASQ2, CCDC17, CCDC178, CCDC66, CCDC70, CCDC88C, CD276, CDC25B, CDK5RAP2, CELA2B, CEMP1, CENPQ, CEP112, CEP128, CETN1, CFAP46, CFAP58, CFB, CHMP7, CHRNA6, CIMAP1A, CIMIP2B, CIROP, CLCNKB, CLEC16A, CLIC5, CLPB, CLSTN1, CNGA1, CNTNAP1, COBL, COL15A1, COL1A1, COL4A3, COL6A2, COL6A6, COPS6, CRIP2, CROCC2, CSMD2, CSPP1, CTTN, CYFIP1, CYP8B1, DAGLB, DDX20, DDX47, DDX60L, DEAF1, DENND3, DEPDC1, DHCR24, DHX58, DIP2A, DLGAP1, DLST, DLX6, DOK7, DPP10, DRC11, ECM2, ECT2L, EDARADD, EQTN, ETFDH, ETV7, EXOC5, F13B, FAM111B, FAM135B, FAT4, FBN2, FDFT1, FER1L6, FGB, FGF11, FLT3, FLYWCH1, FMN1, FNDC1, FRY, FUOM, FUT5, GAK, GALNT4, GCAT, GGT7, GOLGA8H, GOLPH3L, GPAT2, GPATCH3, GPM6A, GPR137, GPR139, GPR39, GPRC5C, GRID2IP, GRIN3A, GUCY1B1, H2AC12, HHAT, HMX3, HNRNPC, HOXA2, HOXB13, HOXB2, HPCA, HSPG2, ICMT, IDUA, ING1, IRF2BPL, IRX2, ISM2, ISOC1, ITGAL, ITPR1, IVNS1ABP, IWS1, KIAA1217, KLC4, KLHL35, KLRK1, KMT2C, LAMB3, LBHD1, LBR, LEF1, LIN9, LNPEP, LONP1, LRP1B, LRPPRC, LRRC24, LRRC74A, LY6G6F-LY6G6D, LZTR1, MAB21L3, MAMDC2, MAP1S, MAPK8IP2, MAS1L, MAU2, MBOAT2, MDH2, MEA1, MED26, METRNL, MEX3C, MFN1, MGAT3, MGAT5B, MINDY4B, MIXL1, MLXIP, MLYCD, MMP9, MPPE1, MRNIP, MROH2A, MRPL58, MRPL9, MRPS24, MS4A18, MTHFR, MTIF3, MTMR14, MYBPC1, MYBPC3, MYG1, MYO15B, MYO1F, MYRIP, NBR1, NEBL, NEU2, NEURL4, NID1, NKX2-1, NLRC5, NLRP2, NOMO1, NUMBL, NUS1, OPLAH, OR10H4, OR4D1, OR5P2, OR7D4, OR8U1, OSBPL7, PACS2, PAK4, PAMR1, PAPLN, PAQR6, PDCD6IP, PDE4DIP, PDGFD, PDILT, PHF23, PHLDB1, PHLDB2, PHYH, PICALM, PIK3R4, PKDREJ, PKHD1L1, PLA2G12B, PLA2G4D, PLEC, PLSCR1, POC1B, PODXL2, POM121, POM121L12, PPARA, PPP2R3B, PPP6R2, PRDM11, PREX2, PRKCE, PRR14L, PRRC2A, PRRC2C, PRRT3, PSAPL1, PSG2, PTBP1, PTGER1, PTPN23, PWWP2B, R3HDM1, RAD51B, RANGAP1, RBSN, RCBTB1, RCCD1, RDH13, RFESD, RHBG, RHEBL1, RNASE13, RNF213, RNF25, RPH3A, RRP12, RSPH3, RTL1, RXFP2, RYK, SAA4, SBF1, SDK2, SELE, SELP, SENP6, SETBP1, SH3PXD2A, SH3RF3, SHARPIN, SHOX2, SKIC2, SLC14A2, SLC25A27, SLC35B1, SLC47A1, SLC4A1, SLC4A7, SLC9A9, SLFN5, SMPD1, SNRNP70, SORBS1, SPACA9, SPATC1, SPECC1L, SPEN, SPRY3, STAP2, STARD9, SVIL, SYDE2, TACC1, TBC1D9B, TGM4, THSD4, TICRR, TMEM120B, TMEM268, TMPRSS11A, TNFRSF10C, TNRC18, TNRC6C, TOX3, TPP2, TRIM37, TRIM64C, TRIM67, TTC12, TTLL8, TTN, TTYH2, TUBD1, TWF2, UBAC1, UCKL1, UGT1A3, UNC45B, UNCX, USP17L2, USP20, UTP20, VCAN, VILL, VIT, VMAC, VPS13A, VPS37A, VPS53, VWA5B1, WAC, WDR12, WDR7, WDR76, WDR87, XRCC4, XYLT1, YTHDC2, ZKSCAN4, ZNF217, ZNF230, ZNF362, ZNF462, ZNF491, ZNF514, ZNF517, ZNF607, ZNF705G, ZNF709, ZNF750
Column: 41598_2024_71407_MOESM1_ESM.xlsx-HLMS28_het-Gene

Genes (16): AHNAK2, ARHGEF6, CFAP47, DDX53, DMD, EMD, FAM120C, FRMPD4, HDAC6, IGSF1, INA, L1CAM, MAGEA3, RAD51B, SVIL, TBC1D25
Column: 41598_2024_71407_MOESM1_ESM.xlsx-HPK5_hom-Gene

Genes (423): ABCA4, ABCC8, ABCG2, ABL1, ABLIM1, ACADSB, ACBD7, ACOT6, ADA2, ADAM20, ADGRB1, ADGRF1, ADGRF4, ADRM1, AHNAK2, ALDH5A1, ALG1, ALS2, ANKRD6, APBB2, APOBEC3G, ARHGEF11, ARID4A, ARID5A, ARL13B, ARNT2, ASMTL, ASPM, ATP13A1, ATP13A2, ATP8B3, ATXN7, BAZ2B, BBS10, BEND3, BRF2, BUB1B, C16orf96, C1QTNF9B, C22orf39, CABP2, CACNA1I, CAPN1, CAPN12, CARNS1, CARS1, CATSPER1, CATSPERT, CCDC106, CCDC116, CCDC18, CCDC180, CCDC85A, CD151, CDAN1, CDC14A, CDHR1, CDK17, CDK5RAP2, CDRT15, CENPF, CENPS-CORT, CENPV, CEP72, CFAP57, CFAP74, CHD1, CHD4, CHD7, CLBA1, CLCA2, CLOCK, CMYA5, CNTN1, COL20A1, COL4A3, CPLANE1, CPSF3, CR1, CRYBG1, CSPG5, CTDP1, CUL7, CYP2A6, CYP4Z1, DBNL, DBX2, DCAF4, DDI2, DENND1B, DERL3, DGKH, DISC1, DLC1, DMXL2, DNAH12, DNAH8, DNAH9, DNAJB8, DNAJC14, DOK2, DPP6, DRC4, DUSP22, EMC7, ENO3, EPHA3, EPPK1, ERVMER34-1, ESF1, EVC2, F2R, F5, FAM120A, FAM174B, FAM184B, FAM193B, FAM209A, FANCA, FAT1, FBRS, FBRSL1, FBXW8, FEM1A, FREM2, FRMD4B, FTCD, FUT4, GABPB2, GCFC2, GIMAP8, GLI3, GLMN, GLYATL1, GLYATL1B, GNG8, GRHL3, GRK1, GRM2, GRM5, GTPBP6, HEATR9, HEBP1, HERC1, HIC2, HLA-DQB1, HSD17B1, HSPA12B, HTR3A, HTR3E, HTT, ID4, IDH3A, IFNA16, IL4, IQUB, IRAG1, IRF2BPL, ITFG2, ITGB5, ITIH5, ITPR2, JMJD7-PLA2G4B, KBTBD11, KCNN3, KCNT1, KDM6B, KHSRP, KIAA0319, KIAA2012, KIF13B, KIF18A, KIF26A, KIF2B, KIF5C, KLC3, KLF3, KLHL12, KLK9, KMT2C, KMT2D, KRABD5, KRCC1, KRT2, KRT39, KRTAP4-6, L1TD1, LHX6, LINGO2, LIPE, LMNTD2, LOXL2, LPL, LRIF1, LRRC66, LRRK1, LRTM2, LTK, LZTR1, MAN1B1, MAP3K3, MAPK7, MDGA1, MED16, MEF2A, MEPE, METTL21C, MFN1, MGA, MICAL1, MMRN1, MNX1, MOSPD3, MSANTD3-TMEFF1, MSH2, MTCL1, MUC5B, MYBL2, MYLK, MYO16, MYO18A, MYO7B, MYO9B, MYOT, N4BP2, NARS2, NAV2, NBR1, NCAN, NCOR1, NEK5, NFATC1, NFKBID, NLRC3, NOC4L, NOS1AP, NPAT, NPHP4, NRG1, NRP1, NSFL1C, NTN3, NUDT14, NUP58, NYNRIN, OLFML1, OR10H4, OR14A16, OR1S1, OR2AE1, OR2AT4, OR2G6, OR7A5, OSBPL7, P2RX4, PABPC3, PAH, PAK4, PANX2, PARD3B, PBX2, PCID2, PCK2, PCLO, PCNX1, PCSK9, PCYT1A, PDCD6, PDZD2, PEMT, PER3, PFKFB2, PHLPP2, PHYKPL, PIWIL3, PLA2G4F, PLAAT5, PLCG1, PLEKHH1, PLXNC1, POTEH, PRAMEF12, PRKAR2A, PRKCI, PROX2, PRPSAP2, PRRT3, PRSS50, PTAFR, PTGFRN, PTPRN2, PYGM, PZP, RAD9A, RANGRF, RAPH1, RASGEF1B, RASIP1, RCN3, RGL3, RICTOR, RMND5B, ROBO4, RPL15, RPLP0, RPTOR, RRP1, RRP15, RRP7A, RSPH6A, RTL1, SACK1H, SASH1, SAXO1, SCARB1, SCN4A, SCN7A, SCUBE2, SDK1, SDSL, SEC22A, SEMA6A, SERPINB3, SETD1A, SH3GL2, SIGLEC15, SIPA1L2, SLC17A9, SLC22A1, SLC22A7, SLC23A1, SLC25A31, SLC2A12, SLC2A6, SLC2A8, SLC39A8, SLC51A, SLC8B1, SLC9A8, SLFN11, SMARCD2, SMIM11, SNX13, SNX27, SPACDR, SPG7, SRA1, SRRM1, ST8SIA6, SYNC, TAAR8, TARP, TAS2R19, TAS2R7, TBC1D10B, TBC1D10C, TEKT4, TEKTL1, TELO2, TENM2, TG, THRB, TIAM2, TLCD5, TMEM109, TMUB2, TNFRSF4, TNKS, TNRC6A, TNS1, TOE1, TPR, TRAPPC10, TRAPPC8, TREML2, TRIM47, TRIM59, TRIO, TSPAN32, TTC28, TXK, UBASH3B, UGT1A10, UNC45B, UPF2, USF1, USPL1, UTP20, VCAN, VPS13B, WDFY4, WDR55, WDR70, WFS1, WHAMM, XIRP2, XPO5, YES1, ZBTB39, ZC3H11A, ZDBF2, ZEB2, ZFHX2, ZFYVE16, ZGRF1, ZNF138, ZNF181, ZNF250, ZNF268, ZNF296, ZNF48, ZNF490, ZNF513, ZNF526, ZNF536, ZNF541, ZNF571, ZNF577, ZNF600, ZNF654, ZNF791, ZNF804B, ZSCAN5C
Column: 41598_2024_71407_MOESM1_ESM.xlsx-HPK5_het-Gene

Genes (12): AKAP4, ATP7A, CT55, DCAF12L1, FOCAD, GATA1, GOLGA8G, HDAC6, HEATR4, NEXMIF, PAPLN, PLXNB3
Column: 41598_2024_71407_MOESM1_ESM.xlsx-HPK8_hom-Gene

Genes (476): ABCB6, ABCC1, ABCG2, ABHD14A, ACAA2, ACAN, ACAP3, ACSL3, ACSM4, ACTR1B, ADAD1, ADAMTSL1, ADAMTSL3, ADGB, ADRA2C, AEBP1, AFF3, AGAP3, AGAP6, AGL, AGO2, AGRN, AHNAK2, AIMP1, ALK, ALMS1, ALOX15, AMFR, ANK3, ANKAR, ANKRD36C, ANKRD60, AP1M1, APCDD1, APLF, AQR, ARHGEF19, ARID2, ART4, ASMTL, ASPSCR1, ASTN2, ATAD2B, ATAD3B, ATCAY, ATF7IP, ATG2A, ATN1, ATP10D, BAZ2B, BIVM-ERCC5, BPIFB6, BRD9, BRICD5, BRIP1, C5, CACNA1S, CALD1, CAPN11, CARMIL1, CC2D1A, CCDC116, CCDC138, CCDC141, CCDC178, CCDC73, CCDC81, CCDC86, CD207, CD22, CDCA2, CDH2, CELSR3, CEP131, CEP170B, CEP290, CEP295, CFAP107, CFAP299, CFAP58, CFHR5, CHD1, CHD4, CHD5, CHD9, CHN2, CHST3, CKAP5, CLDN20, CLRN3, CNOT6L, COL18A1, COL7A1, COL8A2, CPA3, CPED1, CPNE1, CPT1C, CPXM1, CRACDL, CSGALNACT1, CSTPP1, CTAGE1, CTSB, CYP11B2, CYP1A2, CYP3A7-CYP3A51P, DCC, DCHS2, DCTN1, DDX25, DDX52, DENND2D, DEUP1, DHPS, DHX34, DHX58, DHX8, DLGAP5, DLX4, DMPK, DMXL1, DNAH10, DNAH14, DNAH17, DNAH8, DNAJC2, DNHD1, DOCK8, DOK1, DRC7, DSCAM, DSPP, DTNB, DUOX2, EARS2, ECD, EEFSEC, EFCAB12, EFHB, EHBP1, EHD2, ELOVL1, ENPP3, EPB42, EPOP, ERBIN, ERMP1, ESYT3, EVA1C, F12, FAT1, FAT4, FBRS, FCGBP, FCHO2, FCN2, FGFR4, FHOD1, FLG, FOXP2, FRAS1, FREM2, FRYL, FSIP2, GABRR1, GAREM1, GATAD2B, GCFC2, GCNT3, GDPGP1, GEMIN4, GGH, GGT1, GLI3, GM2A, GMFG, GNB5, GPR153, GRIA1, GRIK5, GRIN2A, GRIN2C, GTF2F1, GTF3C1, GUCY2D, H1-1, HNRNPU, HOXD8, HPS3, HRC, HSD17B13, HSPA12A, IGFALS, IL17F, ILDR1, ING3, INSC, ITGA5, ITPR3, JAK2, KCNB2, KCNJ15, KCTD15, KDM5A, KIF20B, KLB, KLHL33, KLHL6, KNL1, KRCC1, KRT10, KRTAP10-3, KRTAP10-9, KRTAP20-3, LAMB2, LANCL2, LCA5L, LCE2A, LEMD1, LPO, LRRC17, LRSAM1, LRTOMT, LYL1, LYST, MAGI1, MAN2C1, MANBAL, MAP3K9, MAP4K1, MEIOC, MEP1B, MIEN1, MKRN2OS, MMP25, MMP27, MMP9, MOCS1, MPEG1, MRM1, MRPL13, MRPS6, MRTFA, MS4A12, MTHFR, MUC19, MUS81, MYCBPAP, MYO15A, MYO15B, MYO1E, MYOF, MYRIP, NAPRT, NCAPD2, NCAPH2, NCKAP5, NDUFS2, NEK11, NFX1, NGDN, NKPD1, NLRP1, NMRK1, NMT2, NOC3L, NOTCH1, NOX5, NPC1L1, NPHP1, NTN5, NUMA1, NUP133, NUTM1, OBSCN, OGN, OLFML2B, OMP, OR10C1, OR10Z1, OR14K1, OR1E2, OR2T3, OR52N2, OR5D13, OR6C65, OR6N1, ORC1, PAEP, PAXIP1, PCDHGA10, PCDHGA8, PCDHGB5, PCP2, PDE5A, PER3, PIK3C2G, PKD1L1, PKHD1, PKHD1L1, PKNOX1, PKP2, PLA2R1, PLBD2, PLCB2, PLD2, PLEC, PLEKHA4, POLR3A, POR, POTEI, PPP1R9A, PRAME, PRB1, PREX2, PRKCH, PSMD13, PTER, PTPRS, PXDN, QRFP, RABL2A, RAD51B, RAD9A, RAE1, RB1CC1, RBFOX1, RBM19, RBMS3, RBMXL1, RBMXL2, RCBTB2, RCN2, RETREG3, RFC1, RGS3, RHO, RIC1, RIPOR1, RNF213, RP1L1, RPGRIP1L, RPL3L, RRP12, RTP3, RXYLT1, S100Z, SAMD1, SAMD9, SARAF, SASH1, SBK3, SCARB1, SCMH1, SCN2A, SCN5A, SDK1, SENP2, SEPTIN7, SERPINC1, SETD1A, SETD1B, SFI1, SFMBT2, SH2D4A, SH3PXD2A, SHD, SHROOM1, SIGLEC12, SLC22A10, SLC24A1, SLC25A17, SLC25A24, SLC26A6, SLC6A16, SLCO4A1, SLX4IP, SMAD6, SNX16, SOHLH2, SOS2, SOWAHB, SOX21, SPN, SQOR, SQSTM1, SREBF1, STK32C, STK36, STRA6, STRIP2, SYNC, SYNJ1, TAF5L, TAS2R46, TBATA, TBC1D31, TBC1D32, TBP, TCF20, TEK, TENM2, TENM4, TFDP2, TG, TGFBI, THNSL2, TIGD4, TIPE2, TLR5, TMF1, TMPRSS7, TNFAIP3, TNFRSF14, TNFRSF6B, TNFSF15, TNFSF9, TOPBP1, TP53I13, TP53I3, TRAPPC8, TRIM37, TRIM42, TRMT61A, TRMT61B, TRPM4, TTLL6, TTN, TWF2, TXK, UBR4, UBXN6, UBXN8, UHMK1, UNC45A, UNG, UPP2, UQCC3, UQCRB, USF3, VIT, VPS13A, VPS13D, WDR18, WDR86, WFDC11, WRN, XPC, XPO4, XXYLT1, XYLT1, YBX1, YJEFN3, ZCCHC3, ZCCHC7, ZEB2, ZER1, ZGRF1, ZNF205, ZNF283, ZNF385B, ZNF408, ZNF443, ZNF510, ZNF516, ZNF561, ZNF57, ZNF592, ZNF610, ZNF613, ZNF629, ZNF700, ZNF780A, ZNF827, ZSCAN5C
Column: 41598_2024_71407_MOESM1_ESM.xlsx-HPK8_het-Gene

Genes (15): ATAD3B, CUL4B, FAM47A, FKBP15, GOLGA8K, GPR143, MAGEA1, MBTPS2, MCTS1, MT-ND5, PCDH11X, PLXNB3, RBMX, SUPT20HL1, USP9Y
Column: 41598_2024_71407_MOESM1_ESM.xlsx-SPK9_hom-Gene

Genes (436): ABCA1, ABCA12, ABCA4, ABCC12, ACIN1, ACOT1, ACOX3, ACSL6, ACSM3, ACTA1, ACTL7A, ACTN1, ADAMTSL3, ADCY4, ADGRA3, ADGRE3, ADGRG6, ADRA2B, AGO1, AHNAK, AKAP1, AKAP6, AKR7A2, ALPK2, ANKRD30B, APBB3, APCDD1, APLP1, ARHGEF1, ARL4C, ARSI, ASCC3, ASPG, ASPM, ASRGL1, ATM, ATXN7L1, B2M, BAHCC1, BAP1, BHLHE40, BRCA2, BROX, BTBD16, BTBD17, BTBD2, BTBD6, C12orf57, C1QTNF7, C20orf204, CA6, CACNA1C, CACNA2D3, CAGE1, CAMK1, CAMSAP1, CAPN12, CARMIL2, CASKIN1, CASP6, CATSPERB, CCDC18, CCDC186, CCDC50, CCDC57, CCDC60, CCNDBP1, CCNI2, CDH1, CDH4, CDH9, CDK11A, CEP152, CEP290, CERS3, CES1, CFAP20DC, CFAP210, CHAF1A, CHDH, CHIA, CHST15, CHTF18, CIMAP2, CIT, CLBA1, CLCA4, CNOT8, COG5, COL10A1, COL14A1, COL18A1, COL6A3, COPB1, CPA1, CREB3L2, CRH, CRY1, CSDE1, CSF1R, CSF3R, CTDSP1, CTRB1, CYFIP1, CYP2S1, CYP4F22, CYTH2, DCT, DDI1, DDR2, DDX54, DENND5B, DGKZ, DHX30, DIS3, DISC1, DKKL1, DMRTC2, DNAAF2, DNAAF5, DNAH10, DNAH11, DNAH14, DNAH3, DNAH6, DNAI7, DNMBP, DRC11, DRD4, DSEL, DST, DUSP23, DYRK1B, ECHDC3, EHD3, EID3, ELL, ENGASE, ENTPD7, EP300, EPB41L3, EPDR1, EPHA6, EPS8L2, ERCC6, ERCC8, ETS2, ETV6, EVA1A, EVPL, EXOSC8, F2RL3, FAM181B, FAM187B, FASN, FAT2, FBXO5, FBXW12, FCGR2C, FCGRT, FLII, FLNC, FPGS, FRMPD2, FSCN3, FSHR, GALNT6, GAREM2, GBE1, GDPD3, GIT2, GK2, GLIS3, GM2A, GON4L, GRIN3A, GRIP2, GTF2H4, GTF3C5, GUCA1B, HAS2, HHAT, HIPK4, HJV, HMG20B, HNRNPCL4, HPF1, HRNR, ICE1, IFI16, IFNA16, IFTAP, IGFN1, IGLL1, IGSF3, IHO1, IL1A, INCA1, INMT, IPO11, IQCM, KATNIP, KDM1A, KDM2B, KIF1B, KIF24, KIF26A, KIF4B, KLF6, KLK10, KTN1, LAPTM4B, LETM1, LMO7, LMOD3, LMTK2, LNPEP, LRFN2, LRP3, LRRC27, LRRC4, LRRC66, LRRFIP1, LRRIQ1, LTBP1, LYAR, LYST, MAP3K3, MAP3K9, MAST2, MCM9, MDGA2, MDN1, MEIOC, METTL15, METTL26, MINK1, MKNK1, MLIP, MOV10L1, MTREX, MUC5B, MYBPC1, MYH8, MYO15B, MYO5B, MYOM2, MYRFL, NAV2, NCAM2, NCAPH, NCF2, NDE1, NDRG4, NDUFA10, NELL1, NKTR, NMBR, NOTCH1, NOTCH2, NOTCH4, NPAT, NR1D2, NUDT16, NUTM2F, OGDH, OPN1LW, OR2C1, OR4K15, OR5C1, OR8G1, OR8S1, ORAI1, OTOGL, P2RX3, PARP4, PCDHGA6, PCK2, PCLO, PCNT, PDZRN4, PFAS, PGAP2, PHC3, PHKB, PHLPP1, PIKFYVE, PIWIL4, PKD1, PKHD1, PLA2G4F, PLAUR, PLEKHM2, PLIN4, PLPP5, PLXNB2, PNLIPRP2, PNMT, PNN, POGZ, PPIG, PPIL2, PRAMEF2, PRDM14, PRDM2, PREPL, PRKG2, PRNP, PRR35, PSD4, PTCD1, PTCHD3, PTGR1, PTPN21, PYCR1, PYHIN1, RAB27A, RDH16, RFFL, RGPD4, RGS22, RMND1, RNASE9, RTRAF, RUSC2, RWDD3, RYR1, SACK1C, SART1, SBNO1, SCARA3, SDF4, SEBOX, SEC24D, SEL1L2, SERPINB6, SFTPA2, SFXN1, SFXN5, SHOC1, SIMC1, SKAP1, SLAMF7, SLC15A4, SLC16A3, SLC18A1, SLC36A2, SLC45A4, SLC5A2, SLC68A1, SLC6A19, SLC7A4, SLC9A9, SLCO4C1, SMAD6, SMC5, SMOC2, SMYD4, SNCG, SPDEF, SPDYE1, SRRM4, SRSF7, ST6GALNAC3, STAB2, STARD13, STIMATE-MUSTN1, STYK1, SYNCRIP, TAS2R9, TBC1D24, TBC1D9B, TESMIN, TEX14, THAP5, THBD, TM7SF3, TMCO6, TMEM121B, TMEM184A, TMEM232, TMEM273, TMEM42, TMEM71, TMEM80, TNIK, TNIP1, TNNI3, TNS1, TONSL, TOX4, TRAF3IP3, TREH, TRIM50, TRIM71, TRMT44, TRPA1, TSEN54, TSHZ2, TSR3, TTBK2, TTI1, TTN, TUT7, UAP1L1, UGGT1, UMODL1, UNC13B, UPB1, USP15, VPS13B, VPS13D, VWDE, WFIKKN1, WFS1, WWC2, XPO4, YIF1A, YLPM1, YTHDC1, ZAP70, ZBTB46, ZCCHC7, ZKSCAN5, ZNF184, ZNF236, ZNF268, ZNF317, ZNF34, ZNF469, ZNF492, ZNF496, ZNF608, ZNF615, ZNF773, ZNF800
Column: 41598_2024_71407_MOESM1_ESM.xlsx-SPK9_het-Gene

Paper: PMC11399343 (part 3 of 3)
